Source: Rummagene, which extracts columns of genes from supplementary tables. Genes are given as human symbols even where the study used another organism, and not in the table's order.

Genes (19): GRIA1, EPHA5, CELF4, H2BC15, TYR, RANGAP1, MYO1H, HTT, DCLRE1B, MAD1L1, YPEL4, TTC12, DCC, NLGN1, ZCCHC4, CAMK1D, BLTP1, PCCB, NAV1
Column: medi-105-e46894-s001.pdf-13-gene_ids; medi-105-e46894-s001.pdf-13-gene_names

Paper: PMC12778199
